Paper: PMC12362175
Gene lists read by software from the paper's tables and supplementary files (Rummagene). Names were converted to human gene symbols, whatever the organism studied; row order is not kept.

Column: HEM3-9-e70195-s002.xlsx-S1_-_TruSight_panel-Gene
Genes (53): ABL1 ASXL1 ATRX BCOR BCORL1 BRAF CALR CBL CBLB CBLC CDKN2A CEBPA CSF3R CUX1 DNMT3A EZH2 FBXW7 FLT3 GATA1 GATA2 GNAS HRAS IDH1 IDH2 IKZF1 JAK2 JAK3 KDM6A KIT KMT2A KRAS MPL MYD88 NOTCH1 NPM1 NRAS PDGFRA PHF6 PTEN PTPN11 RAD21 RUNX1 SETBP1 SF3B1 SMC1A SMC3 SRSF2 STAG2 TET2 TP53 U2AF1 WT1 ZRSR2

Column: HEM3-9-e70195-s002.xlsx-S2_-_Targeted_capture-Gene_exons_UTR
Genes (722): ABCA13 ABCC6 ABI1 ACKR3 ACSL3 ACSL6 ADARB2 ADD3 AFDN AFF1 AFF3 AFF4 AIP AKAP9 AKT2 AKT3 ALDH2 ALK ALOX15 AMER1 ANGPT1 ANKEF1 ANKRD11 APC AR ARHGAP26 ARHGAP32 ARHGAP4 ARHGEF12 ARID1A ARID1B ARID2 ARID3A ARID3B ARID4A ARID4B ARID5A ARID5B ARNT ARPP21 ASF1A ASMTL ASPSCR1 ASS1 ASTN1 ASXL1 ATF1 ATF7IP ATIC ATM ATP10A ATR ATRX AUTS2 AXIN2 BACE2 BAP1 BCL10 BCL11A BCL11B BCL2 BCL3 BCL6 BCL7A BCL9 BCOR BIRC3 BLID BLM BLZF1 BMI1 BMPR1A BRAF BRCA1 BRCA2 BRD3 BRD4 BRD9 BRIP1 BUB1B CABIN1 CALR CANT1 CAPRIN1 CARD11 CARS1 CASP3 CASP4 CBFA2T3 CBFB CBL CBLB CBLC CCDC6 CCNB1IP1 CCND1 CCND2 CCND3 CCNE1 CD200 CD274 CD74 CD79A CD79B CDC73 CDH1 CDH11 CDH6 CDK12 CDK2AP2 CDK4 CDK6 CDK8 CDKN1A CDKN1B CDKN2C CDKN2D CDX2 CEBPA CEBPE CENATAC CEP43 CHCHD7 CHD2 CHD4 CHD5 CHD6 CHEK1 CHEK2 CHGB CHIC2 CHN1 CIC CIITA CLP1 CLTC CLTCL1 CMC4 CNBP CNNM3 CNOT3 CNTNAP3B CNTRL COL11A1 COL1A1 COL7A1 COX6C CREB1 CREB3L1 CREB3L2 CRKL CRTC1 CRTC3 CSF3R CTCF CTNNB1 CTSZ CUL5 CUX1 CYLD CYP1B1 DAAM2 DAXX DDB2 DDIT3 DDX10 DDX3X DDX5 DDX6 DEK DICER1 DMD DNAAF9 DNAJA3 DNM2 DNMT3A DPEP1 DST DUX4 EBP ECT2L EED EGFR EIF4A2 ELAC2 ELF4 ELK4 ELL ELN EML4 EP300 EP400 EPCAM EPHA10 EPHA3 EPHA5 EPHA6 EPHA7 EPHB6 EPS15 ERBB2 ERBB3 ERBB4 ERC1 ERCC1 ERCC2 ERCC3 ERCC4 ERCC5 ERG ESR1 ETV1 ETV4 ETV5 EWSR1 EXT1 EXT2 EZH1 EZH2 FAM53B FANCA FANCC FANCD2 FANCE FANCF FANCG FARSA FAS FAT1 FAT3 FBXO11 FBXW7 FCGBP FCGR2B FCRL3 FCRL4 FEV FGF23 FGFR1 FGFR2 FGFR3 FGFR4 FH FHIT FHL1 FIP1L1 FKBP1B FKBP9 FLCN FLI1 FLT1 FLT3 FLT4 FNBP1 FOLR1 FOXC1 FOXL2 FOXO1 FOXO3 FOXO4 FOXP1 FSTL3 FUBP1 FUS GAB2 GALNT3 GAS7 GATA1 GATA2 GATA3 GLMN GMPS GNA11 GNAQ GNAS GOLGA5 GOPC GPC3 GPHN GRM2 GSTM1 GUCY1A2 H4C9 HECW1 HERPUD1 HEY1 HIP1 HLF HMGA1 HMGA2 HNF1A HNRNPA1 HNRNPA2B1 HNRNPH1 HNRNPK HNRNPR HOOK3 HOXA11 HOXA13 HOXA9 HOXC11 HOXC13 HOXD1 HOXD11 HOXD13 HRAS HSD17B3 HSD3B2 HSP90AA1 HSP90AB1 IDH1 IDH2 IGF1R IKBKE IKZF2 IKZF3 IL2 IL21R IL6ST INO80 IQGAP2 IRF4 IRF8 IRS2 ITK JAK1 JAK3 JAZF1 JMJD1C JUN KAT6A KAT6B KDM1A KDM3B KDM5A KDM5C KDM6A KDM6B KDR KDSR KEAP1 KIAA1549 KIF1B KIF2B KIT KL KLF6 KLHL9 KLK2 KMT2C KNL1 KRAS KRT17 KTN1 L3MBTL3 LASP1 LCK LCP1 LEF1 LEMD3 LHFPL6 LIFR LMNB1 LMO1 LMO2 LMO3 LPAR6 LPP LRP5 LTBP2 LTBP3 LYL1 MAD2L1BP MAF MAFB MAGEA4 MAGEC3 MALT1 MAML2 MAP2K1 MAP2K2 MAP2K4 MAP3K1 MAP3K8 MAPK1 MAX MBD1 MC1R MCL1 MDM2 MDM4 ME1 MECOM MED12 MEF2C MEF2D MEN1 MET MITF MLF1 MLH1 MLLT1 MLLT10 MLLT11 MLLT3 MLLT6 MMP7 MN1 MNX1 MPL MPO MRE11 MRTFA MSH2 MSH6 MSI2 MSN MTAP MTCP1 MTHFR MTOR MTUS2 MUC1 MUC4 MUTYH MVP MYB MYBL2 MYC MYCL MYCN MYD88 MYH11 MYH9 MYOC NACA NAP1L1 NBEAL2 NBN NCKAP5 NCKIPSD NCOA1 NCOA2 NCOA4 NCOR1 NDRG1 NF1 NF2 NFE2L2 NFIB NFKB2 NIN NKX2-1 NONO NOTCH2 NOTCH3 NOTCH4 NPM1 NR3C1 NR3C2 NR4A3 NRAS NSD1 NSD2 NSD3 NT5C2 NTRK1 NTRK2 NUMA1 NUP153 NUP98 NUTM1 NUTM2A NUTM2B OLIG2 OMD OPTN PAFAH1B2 PAG1 PAK5 PALB2 PALLD PAN3 PARP8 PATZ1 PAX2 PAX3 PAX6 PAX7 PAX8 PBRM1 PBX1 PCM1 PCSK7 PDCD1LG2 PDE4B PDE4DIP PDGFB PDPK1 PDS5B PEAK1 PER1 PHF6 PHOX2B PICALM PIM1 PLAG1 PLK1 PML PMS1 PMS2 POU2AF1 POU5F1 PPARG PPFIBP1 PPME1 PPP1R9A PPP2R1A PRCC PRDM1 PRDM11 PRDM12 PRDM16 PRF1 PRKAR1A PRKDC PRRX1 PSIP1 PTCH1 PTEN PTK2 PTK2B PTPN11 PTPN13 PTPN14 PTPN2 PTPN9 PTPRC PTPRD PTPRO RABEP1 RAD21 RAD51B RAF1 RAG1 RAG2 RALGDS RANBP17 RANBP2 RAP1GDS1 RARA RASA2 RBM15 RBPJ RCSD1 RECQL4 REL RELN RET RHOH RHOV RICTOR RMI2 RNASEL RNF135 ROS1 RPL10 RPL22 RPL5 RPN1 RPTOR RRM1 RUNX1T1 SARDH SBDS SDHAF2 SDHB SDHC SDHD SEPTIN5 SEPTIN6 SEPTIN9 SERINC3 SET SETBP1 SETD2 SETDB1 SF3B1 SF3B2 SFMBT2 SFPQ SH2B3 SH3GL1 SHB SHISA2 SLC25A6 SLC45A3 SLCO1B1 SLX4IP SMAD2 SMAD3 SMAD4 SMARCA4 SMARCB1 SMC1A SMC3 SMO SNAP23 SNX2 SNX29 SOCS1 SOX2 SPECC1 SPEN SPRED1 SPRED2 SPRY3 SPRY4 SPTAN1 SRC SRD5A2 SRGAP3 SRSF2 SRSF3 SS18 SS18L1 SSBP2 SSX1 SSX2 SSX4 STAG2 STAT3 STAT5A STAT5B STK11 STRN3 STX11 STXBP2 SUFU SUPT3H SUZ12 SYK TAF15 TAL2 TAS2R30 TCEA1 TCF12 TCF4 TCF7L2 TCL1A TENM2 TENT5C TERF2 TERT TET1 TET2 TET3 TFE3 TFEB TFG TFPT TFRC TGFBR2 THRAP3 TLX1 TLX3 TMEM127 TMPRSS2 TNFAIP3 TNFRSF14 TNFRSF17 TNIP1 TOP1 TOP2A TPM3 TPM4 TPMT TPR TRIM13 TRIM24 TRIM27 TRIM33 TRIM69 TRIP11 TSC1 TSC2 TSHR TSN TTL U2AF1 UNC13D USH2A USP2 USP6 USP8 UTY VHL VPREB1 VTI1A WAS WDFY3 WDR36 WIF1 WRN WT1 XPA XPC XPO1 YWHAE ZBTB10 ZBTB16 ZC3HAV1 ZCCHC7 ZEB2 ZFAND3 ZMIZ1 ZMYM2 ZNF331 ZNF384 ZNF521 ZNF668 ZRSR2

Column: HEM3-9-e70195-s002.xlsx-S2_-_Targeted_capture-Whole_gene
Genes (45): ABL1 ABL2 AKT1 AURKA AURKB BCR BLNK BTG1 BTK BTLA CDKN2A CDKN2B CREBBP CRLF2 CSF1R CSF2RA DGKH EBF1 EPOR ETV6 IKZF1 IL2RB IL3RA IL7R JAK2 KMT2A KMT2D MKKS NOTCH1 NTRK3 P2RY8 PAX5 PDGFRA PDGFRB PIK3CA PIK3R1 PIK3R4 RB1 RUNX1 STIL TAL1 TBL1XR1 TCF3 TP53 TYK2

Column: HEM3-9-e70195-s002.xlsx-S7_-_Small_mutations-Gene_refGene
Genes (27): ASXL1 CDKN2A CUX1 DNMT3A FLNB FLT3 GATA3 IDH2 IL7R JAK2 JAK3 KIT KRAS NOTCH1 NPM1 NRAS PHF6 PTEN PTPN11 PTPN2 RUNX1 SETBP1 SRSF2 TCF3 TET2 TP53 WT1

Column: HEM3-9-e70195-s002.xlsx-S7_-_Small_mutations-GeneDetail_refGene
Genes (10): DNMT3A FLNB GATA3 IDH2 JAK3 KRAS NOTCH1 PTPN2 RUNX1 TCF3

Column: HEM3-9-e70195-s002.xlsx-S9_-_Literature-Unnamed_0
Genes (34): ASXL1 BTG1 CDKN2A CUX1 DNMT3A ETV6 EZH2 FLT3 FOXP1 IDH2 IKZF1 IL7R JAK2 JAK3 KIT KRAS NOTCH1 NPM1 NRAS PAX5 PHF6 PTEN PTPN11 PTPN2 RB1 RUNX1 SETBP1 SRSF2 TCF3 TET2 TP53 U2AF1 UBR5 WT1

Column: HEM3-9-e70195-s002.xlsx-S10_-_Mut_specificity-Gene
Genes (32): ASXL1 BTG1 CDKN2A CDKN2B CUX1 DNMT3A ETV6 EZH2 FLT3 FOXP1 IKZF1 IL7R JAK2 JAK3 KIT KRAS NOTCH1 NPM1 NRAS PAX5 PHF6 PTEN PTPN11 RB1 RUNX1 SETBP1 SRSF2 TET2 TP53 U2AF1 UBR5 WT1

Column: HEM3-9-e70195-s002.xlsx-S12_-_Coefficients-gene_id
Genes (40): CCR9 CD19 CD3D CREB3L3 CRTAP CTBP2 EBF1 ELOVL4 ERLIN1 FNDC10 GXYLT2 KIT LAMP2 LRP12 LRRK1 MAMDC2 NPR1 NR1H3 OTX1 PAQR7 PAX5 PFKL PHF21B PLA2G4A PPP1R11 PSD3 PTH2R RAB7B RGL1 RHOB RIPK2 RPS15A SH3BGRL SLC35A5 SPEG TOR4A TPP1 WDR49 WDR74 ZNF423

Column: HEM3-9-e70195-s002.xlsx-S12_-_Coefficients-gene_name
Genes (41): CCR9 CD19 CD3D CREB3L3 CRTAP CTBP2 EBF1 ELOVL4 ERLIN1 FNDC10 GXYLT2 KIT LAMP2 LRP12 LRRK1 MAMDC2 NPR1 NR1H3 OTX1 PAQR7 PAX5 PFKL PHF21B PLA2G4A PPP1R11 PSD3 PTH2R RAB7B RFLNA RGL1 RHOB RIPK2 RPS15A SH3BGRL SLC35A5 SPEG TOR4A TPP1 WDR49 WDR74 ZNF423

Column: HEM3-9-e70195-s002.xlsx-S17_-_Targetable_genes-Gene
Genes (35): ASXL1 BTG1 CDKN2A CUX1 DNMT3A ETV6 EZH2 FLT3 FOXP1 IDH2 IKZF1 IL7R JAK2 JAK3 KIT KMT2A KRAS NOTCH1 NPM1 NRAS PAX5 PHF6 PTEN PTPN11 PTPN2 RB1 RUNX1 SETBP1 SRSF2 TCF3 TET2 TP53 U2AF1 UBR5 WT1
